Source: Rummagene, which extracts columns of genes from supplementary tables. Genes are given as human symbols even where the study used another organism, and not in the table's order.

Genes (37): F5, C7, C4A, C9, MSH5, C6orf47, C12orf57, PRB3, ARHGEF15, H1-0, HSPB8, MAB21L3, UBA7, C2, F11, F12, F10, F8, C3, F3, F7, BAG6, USE1, ACKR2, RLN2, CENPX, F2, ATP5PF, WHR1, C5, C6, F9, ELSPBP1, GPANK1, DIO2, CLIC1, HMX1
Column: 41598_2025_30002_MOESM2_ESM.xlsx-P_Syringae_and_P_carotovorum-Unnamed_20

Paper: PMC12775061
